Paper: PMC11676558
Gene lists read by software from the paper's tables and supplementary files (Rummagene). Names were converted to human gene symbols, whatever the organism studied; row order is not kept.

Column: pone.0316046.s002.xlsx-Sheet1-Unnamed_1
Genes (98): ACVRL1 ADAMTS16 ADD3 ANKRD12 ARAF ARHGAP22 ARHGDIB ATG9A ATP6V1E1 BTC C2CD3 CD82 CDC42BPB CLPTM1L CMBL CPNE3 CRELD1 CST3 CTSF CWF19L2 DHX32 DOCK6 DTNBP1 ERLIN2 ESYT2 FAM114A1 FAM234B FASTK FMNL3 FNTA GJB5 GPATCH2L HADHB HDAC6 HMOX2 HTR6 ICAM1 IFNGR2 INPP5F ISG15 ITGA7 JARID2 KCNJ8 LCAT LPL LRPAP1 LTO1 LYRM4 MACROH2A1 MBLAC1 MCAT MEX3C MKRN1 MRPS22 MSRB1 NAB2 NDUFC2 NDUFV2 NEDD9 NOL3 OGFRL1 PCMTD1 PDE6D PDGFD PEF1 PENK POLR2L PSMD6 RALGPS1 RARRES2 RASGEF1B RIPK1 RNF20 RPL32 RPS21 RPS6 S100A16 SEM1 SFSWAP SLC38A7 SOD3 SS18L2 STAU2 TCP1 TENT5A TRAK1 TRARG1 TSEN15 TSPO TTC7B TUBB6 U2AF2 UBE2S UMPS VKORC1L1 YTHDF2 YWHAH ZNF613
